Paper: PMC11365974
Source: Rummagene, which extracts columns of genes from supplementary tables. Genes are given as human symbols even where the study used another organism, and not in the table's order.

Column: 41598_2024_Article_70908.nxml-Table_8-No
Genes (10): SUPT20H, C3, C7, C6, C12orf57, PLAC8, C5, C4A, C2, C9
